Paper: PMC3690375
Source: Rummagene, which extracts columns of genes from supplementary tables. Genes are given as human symbols even where the study used another organism, and not in the table's order.

Column: v1.xml-Table_1-Gene
Genes (48): BRCA1 BRCA2 BRIP1 CD80 CD86 CTLA4 CXCL8 CXCR2 CYBA EXO1 FANCA FAS FCGR2A GPX1 IFNG IFNGR2 IL10 IL10RA IL12A IL12B IL1A IL1B IL1RN IL6 IRF1 IRF3 JAK3 LTA MSH6 NOS2 NOS3 NQO1 OGG1 PARP1 PCNA PMS1 RAD54B SOD2 STAT1 TERT TGFB1 TGFBR1 TLR2 TLR4 TNF TP73 XRCC1 XRCC3
